Source: Rummagene, which extracts columns of genes from supplementary tables. Genes are given as human symbols even where the study used another organism, and not in the table's order.

Genes (557): TMOD3 PML NFXL1 TRIM56 STRN USP54 PID1 AKT1 MICOS10 ADRA1A CCDC90B MIX23 PDIA4 MACO1 RBM15 REC114 AFAP1 BTBD9 VPS36 NXPE1 ABHD14B NSUN4 CASP8 HMCES DYSF SLCO5A1 C5orf24 NLRC5 RAPGEFL1 SPOPL LMNA SHROOM3 SYN3 HACD2 DNMBP CSNK2B PTEN TPR ICE1 MLLT10 SAT1 DHFR MIPOL1 SCNN1G AHCYL2 FOXO3 NALF1 ACTN1 CDC42 MAP4 ZNF552 RARA TFG BRD10 NFIB EML6 PCDHGA1 ZC3HC1 CSNK2A1 DNAI2 ZNF711 DAB2 KCP MEF2D CGNL1 TPM3 MLLT3 EIF5A2 RAB31 EEFSEC UTP11 COL1A2 TUT4 PIP CKAP5 ETV6 MUC16 COL1A1 AFF1 UBTF VPS13D CCND3 CHD2 PTPRA IL31RA EPHB1 CREBBP EXT1 GPBP1 NR6A1 MAGI1 FGG LAMB4 NOL4L RANBP17 CAPZB WDFY3 CDH11 SP4 CCND1 COL5A1 DIXDC1 PDE5A RP1 EIF2B5 GDF15 NUMA1 NFASC FOXO1 ATP8A2 DYNC1LI1 COPS5 PHYKPL TMEM108 PHF6 NCOR1 SYNE1 MYO9B GFOD2 USP22 ANKRD11 RABGGTB SLC60A2 SYN2 KIF5B KIAA1191 GPR15LG FATE1 URM1 NEK10 WAC ANTXR2 NMD3 LPCAT2 MACF1 PLIN3 CCBE1 ALK IPO9 EP400 ELL ZDHHC20 GNL3 SMCO4 CREB5 CYB561 PCM1 NACC2 PLPPR4 ADGRB3 SORT1 SLC41A2 CD82 NUP98 GOLGA2 ENOX2 RASSF3 RUNX1T1 ACAP2 RUFY2 ZNF333 LRRFIP1 EIF3E MYRIP POU2F1 DIO1 SRP54 CSNK1G3 SPOP ZNF596 MAN1A2 DDX24 TMEFF2 ANK1 RBM25 HSF5 ALG5 ESRP1 HOXA7 NKAIN2 LNPK NRCAM TSPAN3 TEX10 SUB1 DAAM2 ERBIN IGFBP5 CDK6 PTBP1 OGT UNC13A N4BP2L2 IFT57 CLDN11 NOP2 PRRX1 AGTRAP NQO2 QTMAN ACER1 SLC35E2B ATXN3 ZNF763 NSG1 PRELID2 RUNX1 UNC13C COPE NRG1 CAVIN3 HERC1 PI4K2A TMEM11 CLN6 TOB2 KCNAB1 TAPBP SPRY4 PAX5 AKAP7 DTD1 CHODL FANK1 ABL1 MFAP3 TCF3 PHC3 DDX50 ANKRD33B NAALADL2 PRKAR1A DIRAS1 NEUROD6 PLXNA1 CTDSPL RABGAP1L DMXL2 DPP10 CCT4 DCP2 BCOR DHX8 HMCN2 PLA2G2D PPP1R9A LPIN1 PSG9 PFKFB3 SLC35F5 TBL1XR1 MAMLD1 MRPS22 MACROD2 ZHX2 TRIM58 ZNF133 FUS NPM1 MTOR NSMCE2 OAZ1 CIAO2A HLA-DRA PRKCA C1QBP CCDC25 CDKAL1 HFM1 USO1 GPD1 ASCC2 SQSTM1 MAML3 MOB2 LASP1 SNX3 GOLGA5 SLC38A10 PCDH9 AFG2A DAZAP1 SREBF2 UNC5D PER3 ANKS1B STRIP1 SPIN1 SUCLG2 CRTC1 ZSWIM1 PARP1 CNTN5 MATN2 TMEM38B DHRS1 MRTFA NCAM1 LAMC1 PDE3A IER5L CRADD TLK1 SIRPB2 GPR151 SLC12A8 BCAS4 EXOC4 KLK2 BLTP3B RTN1 MFAP3L DMD LCP2 LPP ZNF626 PAX3 LTBP1 SOX7 PPP2R2D CCSER2 EMSY COA6 THOC1 TMEM181 LRRC7 KAT6A PWWP2A TENM2 STAM2 SLC30A6 CC2D2A EWSR1 AGO4 KDM6A NDUFB9 GALNT14 DNAJC10 YLPM1 SAFB EPC1 LNX2 NCOA7 NPAS3 MYH9 ADGRG1 CTU2 SMDT1 BCL2L1 KIF1B SS18 EDNRB GMPR2 MID1 SMR3B PPIL3 NHS APP FBXL4 TEX44 BCL9 SEPTIN11 ENTPD5 DTX3L MTMR3 BIRC3 NDRG1 GABBR1 NFIA DCX ZFP62 NOL4 TMPRSS3 TMEM223 DENND5B WDR82 HMGA2 REDIC1 PARP15 DZIP1 MYB ARHGAP15 SAMD8 TENM4 TET1 ADGRL2 CTIF DIP2C SHMT1 ARL13B MAP1B CAMK2D EDF1 TALDO1 DOCK3 C3orf70 ADAMTSL1 CARMIL1 SLC34A2 MYO1F AFDN ATOX1 DARS2 CEP57 BCR UGT1A8 CNTNAP2 CELSR2 HP BLTP2 HSPG2 JADE1 FRYL LONP1 UTRN OLFML2A SPECC1 ENOX1 LTBP2 ZEB2 ELAVL4 MLLT1 ANKH RAMP1 COL4A1 USP42 TTC14 DARS1 SHROOM2 MDM4 MTR CLASP1 XXYLT1 SUSD6 ANKMY1 CNKSR2 DPYSL2 CCDC88B ZNF320 LILRB1 SFXN5 TMEM268 PPP2R5C HNRNPH3 STIM1 KLHL3 CD74 HOXD3 TRPC4AP AMMECR1 PDLIM5 SLIT3 PNISR PBX1 BCL2L11 LAPTM5 RAB22A TELO2 DCN FGFR1 MSRB3 AKIP1 TSPAN16 LRRC39 NIN MED13L RALGAPA2 TCF12 ZSWIM5 NOC4L ARFGAP1 MIER2 SNX29 KIF3C KAT6B KMT2A ARID1B HUWE1 POPDC1 GRK5 COL27A1 TFEB SLITRK2 RETREG1 MRPL33 GLS LDLRAD4 RNF213 TMED4 FMN1 STEAP2 RBM26 SLC26A7 ATG5 PABPC1 FKBP5 HLA-DRB1 ATF7IP2 JAG1 POLE PAX7 TTF1 ABCA2 ORAI2 CHD4 GPSM1 TSHZ1 MAGOH NRSN2 CNTNAP4 COTL1 USP12 DTNA ZNF804A NDFIP1 NDRG3 PLEKHM3 PFAS ACTN4 MFGE8 HOOK3 DDIT3 CREB3L2 IL1A GRIA3 SYT11 FOXI1 ELK4 SECISBP2 CSDC2 MCRS1 TRIM55 ATRNL1 VWA7 FGF13 TMTC4 TTN PTPRT FBXW2 TRIM27 PKHD1L1 SORBS2 SIK3 IPO7 ABCA1 GLYCTK ZNF708 C3 TASOR PEDS1-UBE2V1 SOAT1 IFT74 KCNIP3 SAMD12 RPA2 RAP1A CAMK2G
Column: supp_dss032_dss032supp3.xls-homo_inter_100bp-L_Ensembl_Gene_ID
Caption: Supplementary Data

Genes (564): PCDH1 LMF2 SRP72 ARHGEF3 ASRGL1 AGA TNRC6A REXO5 SMIM10L2B RAD51B BCR AMT SMYD5 DAZAP1 RARA MPG BMPR2 GATA2 TRIM68 RAB5A FKBP3 STAU1 POSTN PSMA1 SIT1 HBS1L RUNX1T1 RANBP17 GPS2 ROS1 CPXM2 DLGAP4 STK33 MYO16 ZSWIM8 WSB1 SMURF2 FBL TMEM131 ISM1 RBM7 SORBS2 SLC9A9 RABGAP1L SERBP1 TMIGD3 SSX1 CREB5 EIF2B5 PSMA5 ATP6V0A1 BRAF SORL1 ADGRE5 CA10 PHF20 HNRNPAB GALNT13 EGLN3 TMEM223 GMPS CHD3 RBM22 CREBBP ZBTB18 BAIAP2L1 SPACA3 SELENOF ULK2 ISG20L2 ALB NFIB GPHRA FXYD2 MAPKBP1 CMIP PDCD4 PLXNB1 ARHGAP26 SH3D19 FERMT2 MYL6 SLC16A9 NCOA3 RUNX1 SDF2L1 PICALM NTRK1 TXN2 LARP4B ZNF148 FOXP4 ABL1 GPR37 TC2N LYZ ANXA2 FBXW2 UBE2G2 ANKRD13C UGGT1 ATP5F1C COMMD10 UGGT2 PBX1 TRIM5 RERE KCNN2 PHF23 KLHDC9 PI16 GPM6B LAMTOR2 STAU2 HOXD13 LRRFIP1 IRX6 HSPA1A ETV1 MED28 FLRT2 GLRX3 TEX2 STATH DGKB CAVIN1 EPHB6 MAML2 ETV4 CYP46A1 KMT2A SYNPO2L HLA-E MLLT3 ALPL SLC66A2 ADGRL3 NTRK3 PRRX2 NAP1L1 EZR KIFC2 GRM7 PDC HDAC10 RARG CCDC149 TFEB PRKG1 TXNDC5 NDRG1 ZNF560 ENPP2 CNOT2 CDK14 PRAMEF12 PDGFRB DDAH1 FOXP1 PPARG PVR CALM3 AFAP1L1 P4HA3 PARD3B CBFA2T2 CHST5 DDX21 PAFAH1B3 PIGU ST8SIA4 PIGT MLLT10 RBFOX1 CREB3L2 MMP11 AFDN MRTFA KIF13A CAV1 BUD23 PKP4 PIGR ASXL2 PDLIM7 PRDX1 CDH7 SLC1A1 YAF2 RAD23B NRG1 CSHL1 DNAJB14 TCF7L1 TNNC2 BAG1 HOOK3 PI4KA KRCC1 WBP1L RSRC2 RAB11FIP1 HMGB1 ADAM8 GABRB3 CAPN1 GSN RPL35 ADORA1 LIMS2 WASF1 DNAJC22 DNTT CCDC88C PPIB PCDH15 PRR4 RPL30 PITHD1 ENO1 RAB12 CPEB3 BPIFA2 RET ZRANB3 POM121L12 HLF NXPE1 CD46 PCBD2 TRPC1 USP11 CDR2 MRPS5 MIEF1 NSD2 NAA25 SYT3 OXSR1 FAM114A1 ELL SFTPB MALT1 GRIK3 TDRD3 NBR1 PBX3 FOXA2 TMPRSS3 MIOX MAGEC1 FKBP5 POLN PDGFB LORICRIN PLCB2 IGFBP3 PDE2A LURAP1L NWD1 ZFYVE26 BBS9 SCD ADCY10 SNRNP70 PDHA1 TMEM192 NFATC2IP STOML2 MAP3K15 ALK ADISSP PIP5K1B TCF4 MAGED2 PFDN1 POLR2A NSUN2 CLOCK ENG KCTD3 ANKH BGN C11orf16 ETV5 USP47 CUX1 CKLF RNPEP ACE DPYSL2 USF3 PXK MECOM COX8A ACTN4 VPS41 NDUFA12 MACF1 PHACTR2 ZNF532 ATOX1 HMGCS1 HFM1 BCL2L1 FAM110B NFE2L2 NCAM2 CRACDL ZBTB43 BRD2 ATP5F1B PPP1R13B PPP3R1 CRYBG1 ALOXE3 USP42 IL4I1 RALYL AZIN1 PTER ETV6 DGAT1 CD37 STX12 PRADC1 PON1 HSPB7 PAFAH2 PAIP2B TMT1A SKP1 ESRRB RNGTT HYDIN GALNT6 TRAPPC3 ERLIN2 ECHDC2 PHPT1 ALDH3B1 UACA ERP44 CAPN2 KLHDC3 CPNE2 GRK4 TRAF6 SCARF1 SPARC QKI RAB3GAP2 CYP27A1 SSR1 SOS2 DEPDC4 TNFRSF19 ATF1 ANKRD36C LAMTOR3 ZNF521 ADPGK KLK8 ITGA8 CFAP92 AGBL2 SIVA1 NRCAM LAS1L CSMD2 HMGCL REPIN1 NR1I3 CFL1 RNF187 TGFBR2 LMO4 EIF2D MYO1F IMMP2L SYT11 GANAB RBM3 SLC30A9 MUC7 SIPA1L3 DAZAP2 JPT2 RAB7A RAF1 MLLT1 GABARAP TMEM94 UBR2 SLC38A9 ACTN1 KIF5C FARP1 MCM7 WDR41 KDM4C RASSF3 RBM15 MYC MTFR1L PHACTR4 GIT1 MUC19 HLA-DRB5 PLAG1 GNPAT QTMAN CMPK1 MSRA SIK3 NMNAT2 MSLN SRGAP3 ZEB1 TRIP6 HABP4 GSE1 CLUL1 DDIT3 TRIM54 SEC61A1 PSMG3 PTGES3L-AARSD1 RPL11 KAT6B TSPAN3 ZCCHC8 BCL7B LRR1 GAP43 SEPTIN5 F2R ING1 COX20 NPM1 LIMA1 MET RNF141 SEPTIN6 SENP2 PLEKHA5 LMTK2 SERPINE1 VSNL1 CCND3 PCGF5 SLC22A3 R3HCC1L NRAP PARP10 UBIAD1 SYVN1 PUM1 HDAC7 MTMR1 CCDC80 FRYL NR4A3 MEF2D MCF2 ITFG1 RUSF1 TCF3 ANK2 KAT6A DIPK1A TRAPPC4 JADE1 AZI2 MYLK SFXN3 TNFRSF25 ITPRIPL2 EML5 PABIR2 MGAT2 MARCHF8 BCAS3 MBNL1 PIK3R1 TYRO3 COBLL1 FANCF PROX1 PEX5L GABBR2 FAM177A1 DENND2A IFIH1 ATXN7 PRIM1 BRK1 PRKAR2A NBAS HUS1 SHC3 HTN3 FOXO1 AFF1 NDC1 FUS CHP1 WWOX PCNX2 CALN1 THSD7B EPB41 CGN EPS15 CSNK1G3 PARP12 MAGT1 SERPINB6 PML SV2B HADH GAS7 DAPK2 AFF4 RACK1 USP6 CDK2AP2 BUB3 VAPA GABPA BNIP1 HTN1 WBP2 LSM3 SFXN1 IQGAP1 AFF3 MBP RDX LRRC2 LSAMP SMARCA2 UQCC5 SRP19 PCLO SLC15A3 PCDH17 SH3GL1 DCP2 HOXC13 ZNF704 STMN1 HMG20B ZNF384 QTRT1 WDR27 STOML3 TINCR ESR1 TET1 BUB1 LIPA TACSTD2 CDV3
Column: supp_dss032_dss032supp3.xls-homo_inter_100bp-R_Ensembl_Gene_ID
Caption: Supplementary Data

Genes (85): RIPPLY3 TTLL5 TRPC1 MRNIP SEMA3F ETNK2 PLXNA2 AVL9 AKAP9 BICDL1 CUL5 LRRC57 CDC45 HLA-DQA1 PHKB PRRG1 SPG11 PLEKHH3 PGPEP1 LCT TIMM23B SP3 GALNT13 NDST4 RIOK3 DDX5 FADS3 RB1 PRDX6 TTC23L CYRIA PRKN PAPLN PRKCA STK24 BIRC2 ZNF687 KMT2A ZNF655 ATP8A1 TYW1 CHST6 SOBP GNPDA2 SRGAP3 NBAS HMGA2 MSLN TPR ANKS1B ARHGEF25 KIAA1549 KPNA4 RAD51C C12orf57 GSG1L EML4 PDE8A FGFR1 RIMS1 COL4A2 ZNF696 TMPRSS3 SOX7 TNFSF12 ZNF609 CCDC6 KCNQ1 SEPTIN7 PAX3 SHC1 CANT1 RAB28 RUNX1 TMPRSS4 MAML2 NCOA7 MX2 DOCK5 HAS2 HNRNPA2B1 IL1RAPL1 CNNM4 APEH PRKAR1A
Column: supp_dss032_dss032supp3.xls-homo_intra_100bp-L_Ensembl_Gene_ID
Caption: Supplementary Data

Genes (96): MAML2 USP25 RFC1 HIRA NPAT UBR1 ANAPC1 SLC28A1 USP34 DHX38 SETD4 TMEM50A NUDCD3 PYGO2 TRPC3 OAZ2 GCN1 TBC1D5 NCOA1 NTRK1 ISLR PLAG1 CELA2A LSAMP SMC6 RAF1 NDRG2 C1QTNF3 AFTPH COTL1 SENP3 FLT1 ZNF598 PICALM UCP2 CTSK RASGEF1B F8 ZNF718 SLC30A2 PAFAH1B1 ANO10 FKBP8 DNAJC6 THOC3 RARA ALDH2 TEX14 ALK ETV1 WIF1 TRAK1 STK24 NR2C1 CDADC1 TBC1D9B CRY1 ITM2C GRM5 DPY19L1 IQSEC1 PPP2R2A HOOK3 KIF1A SIAH1 TTC17 HLA-DRA ITPR2 NBAS PDSS2 CCND3 ETV4 L3MBTL3 MEF2C BTBD9 ZC3H3 ARID4B HLCS BRAF RET LPCAT3 KMT2A HSD17B1 EIF3F NSD2 CHD7 RAB3IL1 REN SUSD4 SLC35D4 TSPEAR MPZL3 TSPAN7 DMD ATG14 IGFBP6
Column: supp_dss032_dss032supp3.xls-homo_intra_100bp-R_Ensembl_Gene_ID
Caption: Supplementary Data

Genes (554): BLCAP NFIA PHF14 VIM CFAP276 LPAR5 GIGYF2 PRRG1 MAPK10 PTPRK MBP PDE1C LUZP1 SLC30A7 SLC20A1 PPM1K ZNF763 CLPTM1 HLA-DPA1 MTRFR HCFC1 PPP1R3E DDX5 NTM BEST1 RELT COL8A2 GPI MCM3 ANKS1B ANKRD44 ELOVL1 TBC1D15 DGAT1 DENND5A MTFR1L CDK5RAP2 SERPINE1 TSG101 TMEM98 HNRNPR RREB1 C12orf42 DHFR TG MACF1 PGS1 NPTN MKI67 ZC3H13 TUBA1B MCAM AFTPH CCDC66 BORCS5 PRSS12 CDKL5 CCDC93 RPS6KA5 TRA2B ZC3H18 ZNF672 SP100 SERINC1 HNRNPH1 IGF2 LRRC23 HCRTR1 RAB12 ZNF83 NRG4 APLP2 PTPRG MAP4K3 JAK1 PIP4P1 NME4 MRPL42 DEK TPD52 BAZ2B CREB3L2 TMEM9 SOX4 GBF1 LSM5 POLE RALGPS2 TYRO3 YWHAZ MFN2 DPYSL5 MRPS28 AARS1 SLC12A9 CLINT1 RAD51B ARIH2 SH3RF2 RNF19A STMN1 PRKAB2 PGD CCT3 USP7 HMGA2 UHMK1 MTARC2 WNK1 IRF3 VAV3 FUS CORIN H3C4 SLC25A33 CCDC34 RPRD1A NAP1L1 MAPK8IP1 APOL2 CENPC ACTN1 NT5C2 SNX7 DLG1 COQ8B IFT57 RABGGTB NECTIN1 ACTB CARD10 RPS12 LMBR1 RHOA DDX50 RMDN1 GRIP1 TRIM44 KPNA4 FGD4 SPATS2L PBXIP1 LDLR EDEM2 NUDT5 GNAI2 NDUFAF6 TM7SF3 LHFPL2 ZNF786 RAB1A INPPL1 INTS11 SMO DDX24 SH3PXD2A CCDC142 CRIM1 HSPA8 PMS1 SNRNP40 AGBL4 SLC30A9 ADAMTS19 FN1 FNDC3A SMIM11 ARF3 GSDME FOXM1 ZBTB35 NR3C1 PRKCQ TBC1D22A CEP128 SH3TC1 NPY1R TNRC6B RPAIN DAZAP1 CDK13 DCBLD2 SPG11 ESCO1 CUEDC1 GPR35 NME1 KCNAB3 PLEKHG1 ECHS1 NCOA7 CAP1 CCSER2 TUT4 CD163 UNC5C CAND1 ATP5F1D PUM1 SORBS2 CEP170B HS2ST1 SEZ6L SIRT5 GNB1 SORT1 SOCS4 PPP2R2A SPSB2 TUFT1 FBXO34 LARP1B ZC3H7A EBI3 CCDC91 CFL1 ARHGAP15 LGALS3 ZNF736 TRIM54 GLUL HFM1 PIWIL4 PALM3 ATIC ILF2 PRKN KIF2A DHX9 PLPP3 GOLPH3L PSMG4 MRM3 SFPQ CERS4 MRTO4 PLCE1 MAPK8IP3 SLC7A5 STAT1 DLG2 RAPGEF5 RASGRP3 IBA57 CSNK1A1 FOXN2 USP10 THOC5 SPECC1 RAB6B LRIG3 AMY2B ARHGEF1 COPB1 PPP3CC HNRNPA2B1 CHRNB1 FCAR TMEM126B SYP ANKRD12 KCNA1 CDC42BPG GLYR1 MBD5 COL14A1 PNRC1 ABL2 SH2B2 SIK3 F11R RPL37A MSI2 PRKCE CAST PAF1 SFT2D2 CEP350 RPS24 MON2 LRATD2 RERE PRR4 FGR PIK3CD ACTR3 ADAM12 TCTN2 C1orf159 RECQL5 CREBBP AKAP9 SLC25A3 MCM6 ZSCAN31 ABCC3 WASHC4 NTPCR PRPF18 SGMS1 ITPRID1 KCNMA1 RTRAF NCBP2 PITHD1 NUDC SOX11 PALLD CAMK2N1 FAM107B URI1 DOT1L CACNA1E ACIN1 RXRA LCORL TRAF6 LPP MOSPD2 PRR12 MAN2A2 PI4KB RPL23 GRK5 ZNF486 PHACTR4 SNTB1 F3 RRM2 TPCN1 PPP6R3 RSPO1 DOCK10 BCLAF1 MNDA FKBP8 TBX3 LRBA RAB37 ZMYND11 GNPTAB GOLM1 CSTPP1 WAC CUL3 KANK2 FUT5 EPC1 MATR3 SENP1 FOXO3 FGFR1 PHAX LSM14A AMBRA1 AKT3 WDR74 C3 PELI1 COTL1 RUNX3 SRRM1 EIF3M CYLD SUSD4 RARS2 GTF2IRD1 MEF2D SPEN SLC25A10 UBE2K PPIH LONP1 SSBP3 DVL2 DNAJC7 MTHFS FAM114A2 GPR108 DDX46 SSH1 FBN1 AMD1 POU2F1 PPDPF GSK3A MORN1 RPL11 PNISR SLIT1 ATP1A1 ZNF655 PARP1 WASF2 MYL2 GALNT8 CD55 EIF4G2 TNFRSF14 CD164 TNNI3 TRIP12 SCAMP4 EMSY VAPB CAMTA1 PDE3A LRRFIP1 LEPR ZNF644 SP3 UST PRRT2 ACOX3 PRPF31 AGAP1 CITED4 BUD23 ABCA4 ENG ST7 ADCY2 KMT2E ACOXL DPP10 AP2S1 VCP S100A6 EEF2 DMAC2L ERVK3-1 LASP1 NUCLEOLIN SRRM5 TMX2 HEATR5B FBXL18 ZNF343 FUT8 EIF2AK1 FAM78B AKNAD1 NLK LRRC47 PCNX4 THRAP3 PTPRN2 SSR3 TGFBR3 DAPK2 GPM6A LIMA1 TPST1 UQCRHL TIAL1 U2SURP CDYL DEPDC5 FBRSL1 SCRN2 NSMCE1 APOA1 ST3GAL5 DECR1 C19orf25 GOSR2 SLC2A1 ATOSA ATF1 OAZ1 HELZ GPC6 RPL30 WDR41 BLTP2 AAMDC PITPNB NPHP4 PTPRZ1 RNF40 BOD1L1 CTC1 CXCR5 FGGY CAPZB ELK4 ZMIZ1 ZNF226 FCRL1 ME1 ERCC5 CTNNA1 NIPAL3 ERCC3 NPIPB9 DDB1 PROM1 C2orf42 PHLDB1 EMG1 SSX2IP MYO1B CD46 ZNF710 TMEM234 KIAA1217 FBXL4 CLDN4 STAG2 PRKDC TRPM3 ATP5F1A HSPG2 TBC1D5 S100A16 RABEPK PEX11B PIAS1 CARS1 NAP1L4 ROCK2 RNF4 OTUB1 ZNF264 CAMLG FGF12 USP34 SLC25A44 GOLPH3 KIF5C AFF1 MECOM CAPRIN1 STK3 NUP214 PIK3R5 AK3 USP24 ERBIN UTRN MDC1 MEIOC MX2 SART1 RCC1 NSMCE2 RPLP1 SLX4IP SNX25 SLC30A6 NUP98 COL4A2 PCBD2 UBTF
Column: supp_dss032_dss032supp1.xls-homo_intra_50bp-L_Ensembl_Gene_ID
Caption: Supplementary Data

Genes (589): PDLIM5 FUBP1 PIAS4 ABCC1 UBTF SLC60A1 MRPL9 SEC24B VGLL1 OPA1 COPS8 DPY30 ATF3 S100PBP ZNF143 UBXN2A HSPA4 CKB SLC75A1 RELA FEZ1 PSD3 PYGB CFL1 NUP98 NDRG1 SLC38A1 DEPDC5 PSMG4 ELOC MTA3 LRRC4B LUC7L2 GABPB2 TK1 ZZEF1 YWHAZ PIN1 ZFP36 CSNK2A2 YARS2 XRCC5 PARD3 BCL11A SRPRA STX8 GET3 TJP1 EP400 JAM3 OXR1 EIF2S1 SLIRP KHDRBS1 PATJ ANO10 ST6GALNAC5 TCF7L2 CLIP1 CDC37 ARHGDIB CPLANE1 PCYOX1 ZFHX3 NOTCH2 ZNF846 SLC39A14 SP3 NFYC MRPL21 MTFR1L KRT14 WDR7 FARP1 USF2 CDC73 TNNI1 GPM6A PCYT2 PPP1R1B SPEN GNB1 CDC27 GCNA PAPSS1 VAMP5 CAPRIN2 NCKAP1 ZYX ZBED8L EXOC2 LNPEP FAF1 NELFB STAT3 SOBP SERINC1 WASHC3 CYP19A1 ATP10B EEF2 MAP2K5 IGSF8 PRDX1 ARF1 GIPC1 ULK1 TMEM184B CPNE7 MPHOSPH8 GANAB C16orf96 FAM120AOS PDZK1IP1 FAM171B ADGRG1 KIF3C PPP2R1B CNN2 NELL2 CACNA1A PDPR HDAC1 PKD2 PDE4DIP UBAP1L FGGY SEC14L1 NUFIP2 PTGER3 ACOT11 MSL2 SRP54 KIF5C KRT5 RARS2 PCBD2 PTMA MXI1 UBC CACNA2D1 CHMP3 CD164 MXD4 EIF3G LANCL1 FRMD4A SND1 AUTS2 BROX ELOVL5 KDM4B LAMC1 RBM39 ARHGEF2 RGS16 R3HDM4 RELT HCRTR1 CD200R1L CEACAM6 PAXIP1 DCTN5 PDE4B STK10 LDLR CSRNP3 CTTNBP2NL ST6GAL1 CRCT1 IL33R VPS8 ARRB1 TMEM41B MIS18BP1 PKM HSPA8 ILF2 BBS9 L3MBTL3 LRRC59 PLAC8 SNRNP48 EIF3I AZIN1 CASP10 PSEN1 CRTC1 ERRFI1 PSAP PARP1 NCOA6 SPSB1 CSMD2 MAP2K7 ARHGDIA NHSL3 UFC1 SMCHD1 DYSF PATZ1 ZNF207 RBBP8NL PFKL EHMT1 SLC17A7 KCNJ11 NADSYN1 TAOK1 CHD4 ANKRD12 TXNRD3 CD55 THRA B4GALT1 CCNDBP1 DPP3 ZNF638 EIF4G2 AAMP QSER1 HNRNPH3 EHD1 RAB29 MGAT1 PCDH15 HTRA1 CTNNB1 RPA2 CCDC12 KLHL36 FAP SRP19 SLC25A13 PRPF40B LDB2 NCOA2 SLC9A1 KERA UBE3C AP3B1 PRELP TACC2 SCRN1 PSME4 ABCD3 LMF1 NFIA UQCRQ IMPA1 GGA2 PARD3B DNAJC11 PRKAG2 GRIP2 PAFAH2 PURA CORO6 MRM3 FBXL2 CD59 UBA3 EFR3A SMAP2 INPP4B ECHDC1 R3HCC1L SLC44A3 PPP6R1 CDC123 PHF7 SH3BGRL3 CTSS CNTN2 WARS2 RPL22 ARV1 ZEB1 PCMTD1 CRTC3 ACTN4 ZNF621 DOHH FOXD1 CPSF7 ATP5IF1 CCDC40 PIGT HYDIN HSD17B11 PPP2R5B DVL2 ELF3 NUDCD3 ZMYND11 RPLP2 GYS1 MIPEP GRB2 GASK1B MYL12A CXCR4 RACK1 NPIPA5 TMEM25 SH3KBP1 ADCY2 C1QA SLC12A4 IGF2BP3 MOV10 DCTN1 CCDC146 TENT4B KDM3A RHBDD1 RHOC KDM1A DRD4 LSM14A PAICS CRYBG1 DDX24 ZNF274 TSPAN5 DNMT1 MXRA7 UBE3B TMCC2 ARID2 HNRNPU PRKACB PTPRN2 ARID1A EXOSC10 CEPT1 TDRD9 MCM3 SLC4A7 QKI PRKCSH PPP1R12B ATF7IP RSBN1L ERCC1 BCAS2 LGR4 RSU1 CREB3L2 VCL P4HB TBL1X CLCN7 SF3A2 CDK14 TASOR2 EIF3A LSAMP PLSCR1 NT5DC2 RIPOR1 EIF2B5 GPATCH8 HSP90AB1 PPFIBP2 UNC13B CD34 PSMB1 FBXL17 KIF26B GOLPH3 COP1 PLP1 SERPINE2 MRPL22 NFASC STAU2 FPGT CIAO2A DBNL HMGCR CNOT2 NUP93 SEMA4B SHOC2 RABGGTB DHDDS TADA2B ASH1L ANGEL2 SF3B2 TUBGCP2 SHISA5 PRKAR1B ITPR2 GRIA4 SSU72 NBAS FCRL5 LRRFIP1 PTPRO LIMCH1 CAP1 GDI2 PGAP2 DCTD NAP1L1 PTPRF KMT2A PPP1R9A DOCK4 AFTPH GPR137B TMEM267 CELSR2 PDE3A NAB1 DRAP1 NRP1 CHCHD3 MSRB3 TENT5A GORAB FHAD1 GABBR2 SEPTIN5 ZNF264 FGD4 USP34 TIAM1 NOVA1 HENMT1 RIN3 RBM26 WASHC5 NDUFB5 C1QTNF1 IPO9 IKZF1 PPP6R3 MRPS6 FKBP8 KIAA0319L SUCLG1 STK24 TMEM232 POLE SRSF11 TTC12 TMEM132B FBXO34 IER5 STAT6 PRR4 NEBL IFFO2 SLC7A7 ATP2A2 TGOLN2 SLC30A5 SLC35D1 ANKRD17 ALDH3A1 PICALM ISLR GOPC GNS HERPUD2 ANO4 AMBRA1 WARS1 PNRC1 LSM6 SPTAN1 STRN TBC1D5 CCT2 NMNAT1 LPCAT3 SGPP2 STX3 KPNA5 HECA CENPQ PFKM CELSR1 RPL23A CTNNA2 TRAM2 MPO RPL11 ECHS1 HIBCH DYNC1I1 ELOVL6 RAB1B EIF3D BICD1 TRIM44 H6PD AKT3 TPP1 PPP3R1 TMT1A ABCB9 KCMF1 GDF11 SEPTIN2 CNKSR3 STX6 SCAPER A2ML1 RPL8 COL1A2 PLEKHB1 HFM1 WNK1 FN1 DDX46 QRSL1 MLXIP SORBS1 DNAJC5 THADA ATAD2 UBE2D3 FOXP4 WASF1 TMEM106C RGS5 CCDC32 MLXIPL PLPBP VIM ZNF408 TIMCC TAGLN MARS1 ESD YIPF4 ECE1 CHFR TYK2 TMED8 FTH1 RAP1GDS1 CCDC117 DRG1 C1orf21 SDF4 EGFR SERPING1 GPI TNFAIP3 PLEKHA6 DNAAF4 SF1 INPP5D SVOP GNAS ZFP62 RPL23 ZFAND4 DUSP22 DHCR24 ANKRD23 RNF135 PDE4A ARFGEF1 SH3PXD2B MEF2D BAZ1B SPAST MIMS1 EZR TUFM DNAJC1 CYB5R1 COQ8A LAT2 EED NUMBL SLC27A6 MDC1 TMOD1 OSBPL1A SPARC SSBP2 PPP1R21
Column: supp_dss032_dss032supp1.xls-homo_intra_50bp-R_Ensembl_Gene_ID
Caption: Supplementary Data

Genes (240): SLC39A9 ZNF609 CDC42BPB TSPOAP1 ZFYVE21 LARP7 ADCY7 H2AZ1 PHF23 NEMF HDAC8 CHD2 PHYHIP FAM178B CTNNA3 MCRS1 COX4I1 MYH14 FMNL2 AMPD1 E2F1 TPCN1 SHMT2 TAX1BP3 TBC1D5 BBOF1 POLI PDXDC1 BRI3 IFT52 MECP2 FGB TMEM218 CUL9 PAK3 SUDS3 NSUN3 WDR19 MIF MBOAT7 TRIM3 RAB40C NKTR BAG3 APBB3 B3GALNT2 POGLUT1 VDAC3 GRAMD4 RUVBL1 EFCAB13 RABEP1 CTR9 FARS2 RPL8 AVPI1 WDFY1 HUWE1 BPTF CREB3L2 KATNBL1 WDR53 ASF1B ATL3 BSDC1 PPA2 LRIF1 ATP5F1C UQCRQ COL13A1 MAL2 ZNF526 BRDT FGFR1OP2 CTNNBIP1 HLA-F PARP1 COPS6 ATP6V0D1 CCDC69 ZBTB35 ENC1 BPNT1 SLC25A3 RRBP1 VCL ACTG1 EHBP1L1 COA1 ZNHIT6 CDC73 MRFAP1 SNX7 JUND FMNL3 HMGA2 SMCO4 TGFBRAP1 SLC35H1 STX16 ANKRD10 LYST ANKRD52 PGRMC2 TRIM39 TMEM131L PPIP5K2 DNAJC14 USP5 FCSK TGFBR3 PHLDA2 PLEKHA4 ATG2A HMGB2 SLC35E3 GARRE1 INTS8 RALA ZSWIM7 DYNLT1 ADGRB2 CLDN12 PNLIP EIF3D TRMT2A UBAP2L UBB KATNIP RFK SRGAP1 APEX2 ACADSB LRFN2 PIKFYVE LENG8 AVL9 TDRD7 TNPO1 MRPL51 MYBPC2 RABL6 SLIT3 NCR1 USP45 SLC35F2 HSPBP1 ADRA1B RHBDL2 USP22 BID CPLX2 PRDM2 UBE2L6 ARMC6 CSDC2 CFAP410 WDR74 HIP1R PSRC1 DRICH1 OSTC MAP3K4 SIGMAR1 ZFYVE26 KDM5D PDGFC PHRF1 TBC1D2B UBE2R2 TBC1D1 ABCA2 SCAMP4 KLHDC3 PCMTD1 HP TRPS1 ACKR1 RPL30 C1S RNF217 H2BC4 CEP20 TRAF2 PIWIL2 CDH5 SULT2A1 BBS9 SRCAP AP2S1 ZNF518A ATP5PF MON2 ATP5F1B RIMOC1 MAP7D1 DNASE1L3 PPP2R2D HFM1 KIAA0040 CYGB ATP7A BUD31 AP1G1 LONP1 RPTOR EFHC1 BCORL1 PARL SMIM10 TAOK2 PGGHG ANKHD1 GAK ATF7 CFAP52 MBD1 UIMC1 LAP3 WFDC2 HNRNPM GNB1 UBN2 ANK3 RAPH1 MDM2 TMEM59L PAX3 ZBED4 GRB2 EXTL2 TFCP2 CPT1A COL18A1 NPRL2 TAGLN3 PER1 PITPNB MIS18A PAIP2B
Column: supp_dss032_dss032supp2.xls-homo_inter_100bp-L_Ensembl_Gene_ID
Caption: Supplementary Data

Genes (247): OSER1 ATG4C RALGAPA2 AP1G2 IDS CDK8 ATXN2L VPS54 COL2A1 MTHFD2 MOCS1 SPRED1 PLIN3 RACK1 ZFTRAF1 MFF ODC1 FOXO1 MAU2 SLC25A3 AASDHPPT ZDHHC24 PIH1D1 ARPC2 MAGED2 CSNK1E SLC30A5 WBP2 AKIRIN2 SNU13 CPEB4 SEPHS2 PAFAH1B3 UBE2QL1 CFB NCEH1 BRD3OS IRF7 ZFR XIRP2 TIMM50 WNK2 SYAP1 OAZ1 TALDO1 IKBKB TCF4 APOE UGDH KRT1 RFC5 SLC12A2 JUP PCK2 RALYL CHGB ALDOB ZYX LANCL2 SQOR LMNA ACTB DAD1 INTS6L BAIAP2 BIN1 TNFRSF10D DCDC2 YIPF1 TMEM147 CYC1 KRT19 SNRNP25 PKM SECISBP2 SAE1 KIFAP3 PFN1 SMR3B DDB1 DAP MFSD2A TRIM58 TUBB4B FAF2 SLC3A2 SMARCA2 PTPRS CTNNA1 RTCB PPP2R2D WBP11 MX2 SERPINC1 RTF1 PLB1 ISG20 TCEAL9 LRBA RCSD1 PECR DCTN1 FMN1 SEC31B TPT1 TMEM214 PARVA RPLP2 EMP1 CD63 SF3B2 MAP3K14 SRRM3 S100A10 RNF44 KRT7 PRRG1 MRPS27 CA12 RPS21 RCAN1 UBXN1 CEP131 CD59 KRT5 PRDX5 ASIC1 CPNE2 DNM3 IRF2BP2 LDHB EIF6 ARSA PKMYT1 FN1 EIF3H HCFC1R1 ITM2B CDH23 GOT1 TMEM164 FAM43A ECHS1 ESD TRIM55 LYZ RPL8 GNAS NDUFV1 PANK1 NFKBIB MRPS11 SSR4 A2M POLI USP32 UTP15 DNAJC7 MED12 SLC60A1 SLTM BPTF MCM3AP SLC66A1 ATP5F1A BICD2 APEX1 DHX34 CRCP CACNB2 CIAO1 AURKAIP1 SPTBN1 LETM2 FAP RPN2 NINJ1 PPP1CB CALR ARAP1 MON1B EZR TUFM SRSF1 NRG1 GDF15 ELAC2 TRAPPC5 SLC38A10 RNF208 NQO1 FAM120A BZW1 FARSB SPTLC1 PLD1 THOC1 ALDH7A1 TPRKB PRELP KATNB1 PLK1 OTULIN LRRFIP1 FIBP SYNGR1 NEURL1B P3H1 DENND1A ERGIC1 FYTTD1 ORM1 MTCH1 PCED1B IFIH1 ENO1 SLC6A19 NOS3 ABCC2 DAGLB IMPDH2 SERPINA3 ATP5MC3 RUFY1 FCRLA FBH1 POLR2G CPB1 PRXL2A MUC7 ORC6 ASS1 VCP SFTPB HSF1 PTGDS PTCD1 PHF20 CCNG2 PI16 PAK2 MKNK1 HYAL2 HIRA UBE2G2 MYBL2 FGD3
Column: supp_dss032_dss032supp2.xls-homo_inter_100bp-R_Ensembl_Gene_ID
Caption: Supplementary Data

Genes (27): PRDX6 GAB2 FYN FBXW8 CEBPD CEP43 GTF2B CDYL HERC1 MLLT1 ELOF1 ZNF789 SIRT6 XKR4 FGR ATP1A1 PCNP ZSCAN25 CYBA MRPL51 SBNO2 MARS1 DPAGT1 SMC1A BRDT ZMYND11 PSMB2
Column: supp_dss032_dss032supp2.xls-homo_intra_100bp-L_Ensembl_Gene_ID
Caption: Supplementary Data

Genes (28): CIAO2A PRXL2A PTCD1 CENPQ GAL QSER1 SETDB1 MKRN2 RAB3IP TRIM28 NEU1 ACOT7 CHD4 AVIL CUX1 FBL XIAP P3H1 DRC8 EIF4EBP1 KHDRBS3 TPR PSMD8 ST3GAL2 EIF3I TAGAP TIMM13 ZFAND4
Column: supp_dss032_dss032supp2.xls-homo_intra_100bp-R_Ensembl_Gene_ID
Caption: Supplementary Data

Paper: PMC3576657
